Paper: PMC9786223
Gene lists read by software from the paper's tables and supplementary files (Rummagene). Names were converted to human gene symbols, whatever the organism studied; row order is not kept.

Column: CTM2-12-e836-s007.xlsx-Sheet1-Table_S3_Primer_sequences_used_in_this_work
Caption: Supporting information  Click here for additional data file
Genes (5): CD44 EHD1 GAPDH SP1 TEAD1
